Paper: PMC12694021
Gene lists read by software from the paper's tables and supplementary files (Rummagene). Names were converted to human gene symbols, whatever the organism studied; row order is not kept.

Column: sciadv.adv6994_sm.pdf-0-Gene
Genes (5): GAPDH, IL10, IL6, TJP1, TNF
